Gene lists read by software from the paper's tables and supplementary files (Rummagene). Names were converted to human gene symbols, whatever the organism studied; row order is not kept.

Genes (8): SCARB1, LRP1, CXCR4, ZNRF3, FOLR1, RNF43, ACKR3, FOLR2
Column: NA-008-D5NA00811E-s001.pdf-4-Clathrin

Paper: PMC12666540
